Paper: PMC11170554
Gene lists read by software from the paper's tables and supplementary files (Rummagene). Names were converted to human gene symbols, whatever the organism studied; row order is not kept.

Column: ac4c00099.nxml-Table_1-generation; ac4c00099.nxml-Table_2-generation; ac4c00099_si_001.pdf-3-Unnamed_0; ac4c00099_si_001.pdf-15-Generation
Genes (5): PRB3 GPANK1 BAG6 CLIC1 C6orf47
